Paper: PMC4348504
Source: Rummagene, which extracts columns of genes from supplementary tables. Genes are given as human symbols even where the study used another organism, and not in the table's order.

Column: 259_2014_Article_2980.nxml--Target
Caption: processes in angiogenesis, various imaging targets have been identified and are under investigation (Table **3**)  Selected examples of molecular targets as imaging biomarkers of angiogenesisIntegrinsVEGFR2VEGFTumour endothelial marker 8 (TEM8)CD147CD276EGFR
Genes (5): VEGFA, KDR, BSG, CD276, EGFR
